Gene lists read by software from the paper's tables and supplementary files (Rummagene). Names were converted to human gene symbols, whatever the organism studied; row order is not kept.

Genes (7): GNAS, GNAI3, GNAQ, GNAO1, GNAT2, GNA11, GNAT1
Column: media-1.pdf-1-Gene
Caption: named pSTTa. GPA1 expressed from pSTTa was purified and observed to be highly pure (**Fig. S1A**)

Genes (9): GNA15, GNAI3, GNAT1, GNAQ, GNAI1, GNAL, GNA13, GNA11, GNAS
Column: media-1.pdf-2-Gene
Caption: named pSTTa. GPA1 expressed from pSTTa was purified and observed to be highly pure (**Fig. S1A**)

Paper: PMC10197700
